Source: Rummagene, which extracts columns of genes from supplementary tables. Genes are given as human symbols even where the study used another organism, and not in the table's order.

Genes (6): BAG6, C6orf47, CLIC1, GPANK1, MSH5, PRB3
Column: ECAM2022-6382676.nxml--Sample
Caption: The results (**Table 4**)  Objectionable microorganism inspection in medicines (medium volume (mL))G1G2G3G4G5G6G7G8G9G10

Paper: PMC9132647
